Source: Rummagene, which extracts columns of genes from supplementary tables. Genes are given as human symbols even where the study used another organism, and not in the table's order.

Genes (9): ANXA2, APOA1, ITGA2B, PPIA, GSN, ITGB1, P4HB, VWF, MYH14
Column: ijms-25-07526.nxml-Table_3-Protein

Paper: PMC11277462
